Gene lists read by software from the paper's tables and supplementary files (Rummagene). Names were converted to human gene symbols, whatever the organism studied; row order is not kept.

Genes (20): CYBB CHIT1 MARCO RRAD SPP1 CFD CCL18 ITGB2 IGF1R CYFIP2 MFGE8 CX3CL1 PPBP TGFB2 JAM3 LTB C1QB MCAM CXCL9 ITGAX
Column: rmdopen-10-3.nxml-Table_2-TMI_versus_NEG

Genes (20): CD74 CCL14 JAM3 CYFIP2 CCL19 CCL18 SPP1 CYBB IL2RB CHIT1 CXCL9 MFGE8 MCAM LRRN3 CX3CL1 IDO1 PDGFRB RRAD TGFB2 MARCO
Column: rmdopen-10-3.nxml-Table_2-Unnamed_3

Genes (10): GZMK GZMA CXCL9 CD53 IL2RG CD163 CR1 FCGR3A CCL18 IL7R
Column: rmdopen-10-3.nxml-Table_2-Unnamed_6

Genes (31): GZMM CD86 EBI3 SLAMF6 LAG3 TNFSF8 CD2 STAT4 CD6 SH2D1A CTLA4 CCL22 TLR7 CXCL13 SLAMF7 CD28 IL1RN CXCR3 CCR7 CXCR6 LAMP3 BLNK BID FUT7 IL21R CXCL10 TNFSF15 ICOS CD80 FCGR1A SLAMF1
Column: rmdopen-10-3.nxml-Table_3-Gene

Genes (765): ITK IL17F ROPN1 MSR1 TBX21 TLR10 IFNL1 NRP1 GPATCH3 KIR3DL1 CFP REL TAB1 IFIT2 HSD11B1 BATF PRG2 CTSS CSF2 CSF1 LIF CX3CL1 TMUB2 CD24 MUC1 PRM1 TNFRSF1B IGLL1 MAGEA12 FOXP3 FLT3LG IL9 TAPBP VCAM1 CD40LG IL27 TXK MAGEC1 IL7 F13A1 CYFIP2 IL26 LY86 CD1E CLEC7A PLA2G1B IL4 CD48 LY96 EDC3 DHX16 TOLLIP YTHDF2 BAX MERTK CD36 IL36R IFNA8 MICA MAP2K1 AMBP VEGFA CTSW CD274 STAT5B ATG7 STAT2 TREM2 CD79B CCRL2 TGFB2 BTLA S100B IL18R1 CSF2RB IFIH1 IFITM2 MST1R TLR9 CCL25 CXCL6 PDCD1LG2 MAP2K4 GNLY UBC CAMP TNFRSF10B CR1 CD244 CCR4 MAP3K1 KIR3DL3 CKLF KLRK1 LTF CD6 IL10 LGALS3 BCL2 IL13RA2 RPS6 CD27 CD70 BST1 CXCR6 FPR2 MAP2K2 NFKB2 NOS2 APOE RORC CD2 CXCR2 ULBP2 BLK TREM1 XCR1 NOD2 C1QA TTK IL3 TXNIP ATF2 CXCL1 KLRC1 CTCFL TNFRSF4 LRRN3 IL17RA CD247 CD28 ABL1 IL1R1 PYCARD DNAJC14 C4B RUNX3 MAGEA1 IL18 LTBR COLEC12 ILF3 MAPK1 TIGIT IL12RB2 SH2B2 IRAK2 ICAM3 CD3G MBL2 CTLA4 TRAF6 CXCL3 TPSAB1 HLA-DMB CFD CCL15 PVR SLC11A1 CD96 CXCR1 DUSP6 IRGM TGFB1 IL3RA MAGEA4 AKT3 TICAM1 ABCB1 NFKB1 CD22 IL22RA2 CCR9 AICDA PMCH C7 HMGB1 C9 S100A8 FCGR2B LCN2 CCR1 CCR3 CD34 FYN CXCL2 ITGAL FN1 CCL1 IGF1R CHIT1 TLR3 MFGE8 CCL14 JAK3 CD68 NFATC3 CLU DMBT1 CTAGE1 F2RL1 DEFB1 CEBPB C2 FCGR3A SIGIRR MAPK8 CD55 HLA-DQB1 MR1 CCL24 CCL19 IKBKE JAK1 LTB PLA2G6 C1QB IFNA2 IFNG GZMH C1R HLA-DPA1 IL12A TFRC CD1D BCL6 ZNF143 USP9Y CXCR5 CD40 NEFL G6PD CTAG1B CASP3 ARG1 PTGDR2 CARD9 SELL IKBKG IL10RA SERPINB2 IL2RG IDO1 IFNGR1 CXCL14 ADORA2A CSF3R PPIA CD84 TMEFF2 TCF7 CASP8 DDX50 TLR4 CTSH IL1B BIRC5 ISG15 C3AR1 RRAD PSEN2 CLEC5A LILRA1 STAT4 CASP1 IL21 GZMB MICB HRAS TNFRSF18 CLEC4C BTK CD86 CD83 CD33 CCL4 IFNA17 GATA3 STAT1 RAG1 POLR2A CD7 PDGFRB ENG SPO11 IL7R HLA-DOB HLA-DMA ITGAE CD160 ATG10 TYK2 EPCAM CD180 CXCL12 PLAU TLR6 MAF IL15 PTPRC CD1C CCL11 SEMG1 ALCAM IL1RAPL2 IFNL2 IRF3 KIR3DL2 AXL THY1 IFI35 THBS1 CD9 TNFSF13B TARP GZMK IL4R ANP32B MAGEB2 IRF8 PBK CNOT10 IL1R2 ATG12 TNFSF11 CFI TNFRSF11B MIF POU2F2 ISG20 CD5 TP53 IL23A CXCL9 LAMP1 LILRA5 ATF1 CC2D1B CXCL13 CCL27 ICAM4 RELB AGK SLAMF7 TLR2 TLR8 ITGAM HLA-DQA1 ITGA1 CD37 CD164 TUBB CD19 EWSR1 CNOT4 TNFRSF12A C3 SF3A3 TNFSF10 IFNB1 ARG2 CCND3 ELANE GZMA LCP1 IL17B SYK EBI3 CYLD CD1B TANK TNFSF14 CCR6 HLA-C LAMP2 BCL2L1 CCL28 FCF1 CHUK GTF3C1 CD207 CCR2 DUSP4 HPRT1 TFE3 NFKBIA INPP5D CCL3 KLRF1 HAMP CASP10 IL2RB CD44 IFNA7 FCER2 SLAMF1 CTSL FCER1G MAPK11 CSF3 TNFRSF13C CCL5 CD14 TLR5 IGF2R CREBBP CD8A RIGI SELPLG ITGB4 ICOS IRF7 LILRA4 IL11RA BLNK PRPF38A ITCH AMMECR1L GUSB HLA-DPB1 PECAM1 PSMB9 MAGEA3 IL32 PRKCD PNMA1 CD1A FLT3 ANXA1 CD63 HDAC3 MARCO ICOSLG IL17RB GAGE1 LCK ITGA6 IL6ST IL15RA TFEB ZNF346 HLA-E PLAUR HCK IL16 TLR7 ITGAX ADA CD38 ITGA2 FUT5 TNFRSF1A IFNAR1 ZAP70 C8G IL18RAP LILRB2 SYCP1 SPN PDGFC NUP107 PTGS2 NLRP3 AIRE KLRG1 FEZ1 CR2 HLA-B PSMD7 PIK3CD A2M NFATC2 CD58 ATM TBP MAVS CDH1 IL23R CD59 CD3D IL25 C4BPA CCL21 EP300 CCL26 CD209 SSX4 MS4A1 CCL13 HLA-A BMI1 OSM MAGEC2 SPINK5 CCL8 TNFSF15 NFATC4 IKBKB TNFSF13 CD276 ZNF205 SBNO2 STAT3 CCL7 TNFSF4 CD79A JAML CXCR3 CREB1 IRF4 CD4 IL34 MAP3K5 XCL2 ELK1 S100A12 CCL18 LAMP3 TNF MAP3K7 IL1RAP CDKN1A MAPKAPK2 TLK2 IL12B IRF5 APP CD200 RIPK2 SSX1 PSMB7 HLA-G MEF2C POLR1G TAP1 NCAM1 TNFRSF9 BAGE IFNA1 ENTPD1 CREB5 ITGA4 ITGB1 SAP130 IFIT1 PSMB8 CARD11 LILRB1 IFITM1 LYN BCL10 SYT17 FAS SMAD2 NOD1 IL33R BID PRF1 SPA17 CX3CR1 TNFSF12 C8B CD74 COL3A1 CCL2 FCGR1A LTA CCR5 IRF2 ALAS1 ATG16L1 SOCS1 TBK1 TRAF3 IL17A CYBB CSF1R LAG3 IFNAR2 SLAMF6 SMAD3 IL22RA1 LTK CD46 DDX43 GPI IL22 IFI27 PSMB10 PIK3CG TRIM39 RELA NCF4 TAL1 VEGFC FCER1A ABCF1 CXCL16 HLA-DRB3 TNFRSF8 LAIR2 MYD88 PPBP IL1RN PASD1 CEACAM8 RORA CXCL8 IL19 CXCL10 IL12RB1 IRF1 FOS IL21R PIN1 SAA1 STAT6 IL5RA KIT CXCL5 SMPD3 PAX5 ST6GAL1 CTSG PDCD1 DOCK9 EIF2B4 KLRD1 TNFRSF13B CD81 CLEC6A C6 JAM3 CD8B TNFAIP3 IRAK1 SPANXB1 EGR2 TNFRSF17 ATG5 LBP C8A NCR1 BST2 MASP1 CCL22 IL6R NUBP1 SPP1 POU2AF1 SIGLEC1 CCR7 CEACAM1 CEACAM6 IFI16 ICAM1 CMKLR1 GZMM ZKSCAN5 CD99 CD3E ITGB3 TNFRSF11A SPACA3 MRPS5 SDHA NOL7 TNFSF18 C1QBP IRAK4 MME CD47 IL2RA FUT7 FCGR2A REPS1 IL5 C1S MEFV MCAM IL6 IL24 LY9 COG7 TRAF2 THBD NFATC1 CCL16 RUNX1 CLEC4A ZC3H14 TNFRSF14 CD80 S100A7 IL2 MASP2 CMA1 NT5E SERPING1 IL11 TNFSF8 MTMR14 CDH5 TNFRSF10C C5 OAS3 FADD SELE CT45A1 MPPED1 PPARG PRKCE CCL23 JAK2 PSEN1 CXCR4 DPP4 ITGB2 USP39 NOTCH1 IL1A ERCC3 ITGA2B CDK1 IL13 SH2D1A MX1 HLA-DRA HAVCR2 TICAM2 PRAME ETS1 SH2D1B KLRC2 IL13RA1 TIRAP MAPK3 ECSIT MNX1 CD163 FOXJ1 MS4A2 CCL3L1 CXCL11 EGR1 EOMES F12 CRP MRC1 LILRB3 HLA-DRB4 TPTE CCL17 MAP4K2 CCL20 CD53 MAPK14 TAP2 LRP1 CFB ITGA5 KLRB1 TLR1 NLRC5 ICAM2
Column: rmdopen-10-3-s001.xlsx-Nanostring_Data_All_Genes-Supplementary_Table_1

Genes (43): BID HLA-A DUSP4 CCL18 CCL5 C1QB CCR2 BTLA FYN CXCR3 CD80 IRAK2 CD4 INPP5D HAVCR2 CD3D IL17RA IL12RB1 HLA-DPA1 CCL22 IL10RA IL2RA CD5 IL2RG CD96 HLA-DMA CD53 CD74 CD163 C3AR1 GZMA BATF CASP8 CXCR6 CCR7 CD3E CTLA4 CCR5 HLA-DRA JAML HLA-DMB CD28 CD44
Column: rmdopen-10-3-s002.pdf-0-Up-regulated_genes

Genes (37): SPN PSMB9 ZAP70 MSR1 PIK3CG PRF1 TAP1 NLRC5 SH2D1A LAMP3 ITGAL ITK LTB TAP2 LTA TNF IRF8 SLAMF1 TNFSF8 RIPK2 LY9 TNFSF14 TLR1 PSMB8 TNFRSF1B SLAMF6 STAT4 STAT1 NCF4 SLAMF7 IRF5 ITGB2 LAG3 IRF1 TCF7 SELPLG ITGA4
Column: rmdopen-10-3-s002.pdf-0-Up-regulated_genes_1

Genes (11): FEZ1 IGF1R LRRN3 TGFB2 PDGFRB ABL1 CX3CL1 ITGA1 CLU RRAD JAM3
Column: rmdopen-10-3-s002.pdf-0-Down-regulated

Genes (7): JAK3 CD37 SBNO2 POU2F2 HLA-DPB1 NLRP3 ATG7
Column: rmdopen-10-3-s002.pdf-0-Up-regulated_genes_2

Genes (37): CD3D CD74 APOE C1QB CASP1 COL3A1 CD3E CASP8 CD8A CFB CD68 CD44 CD163 CD6 CCL19 CLEC4A CD53 C1QA CD2 C3AR1 BLNK CR1 CCL4 CD83 CD33 CD14 CD37 CHIT1 CCL3 CD209 CKLF CLEC7A CCL18 CD96 CD247 CD7 CSF1R
Column: rmdopen-10-3-s002.pdf-1-Up-regulated

Genes (38): IL16 IRF1 LCK CTSH FCGR3A ITGAM KLRK1 CTLA4 IRF3 IL15RA ITGB2 IL12RB1 ITK IL1RN CYBB CTSS IL21R IRAK1 FCER1G JAK3 HLA-DPB1 FCGR2B HLA-B ITGAX DUSP4 HCK ITGAL IL32 HLA-DRA HLA-DMB CXCR4 KLRB1 IRF7 IRF5 HLA-C IL17RA HLA-A CXCL10
Column: rmdopen-10-3-s002.pdf-1-Up-regulated_1

Genes (34): RUNX1 LCP1 MARCO TLR6 NCF4 TIGIT PSMB9 ZAP70 TNFSF13B PLAU POU2F2 TBX21 TREM1 TAP2 SLC11A1 STAT1 SYK LILRB2 TNFRSF14 SLAMF7 SPN TNFSF8 NLRC5 TNFAIP3 PIK3CD TAPBP TNFSF13 VCAM1 SIGIRR PYCARD TCF7 PIK3CG PLAUR SPP1
Column: rmdopen-10-3-s002.pdf-1-Up-regulated_2

Genes (6): MCAM ITGB4 CFD CCL14 CX3CL1 CLU
Column: rmdopen-10-3-s002.pdf-1-Down-regulated

Paper: PMC11423731
